Paper: PMC12213582
Gene lists read by software from the paper's tables and supplementary files (Rummagene). Names were converted to human gene symbols, whatever the organism studied; row order is not kept.

Column: Table2.xlsx-S2d-Overlapping_genes_between_AS_related_DMPs_and_DEGs
Genes (200): PER2, IKBKE, CELF1, ID4, DLD, SARDH, NPAS2, KLHDC4, ATXN7L3B, REPS1, FUS, ALDH3A2, EPS8L1, DAZAP2, AKAP13, KDM6B, PBX1, GRK6, FAHD2A, CPLX2, POU3F3, DPT, PPP1R12B, INPP4A, HDAC9, NRP1, OLFML2B, IGFBP5, S100A3, C5AR2, SVEP1, TH, CAMK2B, CD200, FZD1, ALPL, KRR1, GLRX5, SRSF5, PHACTR1, TCL1A, PLAGL1, LBH, DUSP12, ABCA4, NET1, MFAP4, CTBP2, DAGLA, SAMD9, PPP1R12A, LAMA3, GP1BB, UNKL, PRRX2, PTPN11, RAB15, VGLL4, MLF2, TRAF4, RGS9, AKAP1, CLU, ATP2B2, MAP1A, NF2, MEF2C, CERS4, PTK2B, VAV3, ADCY6, LMO3, CREB3L1, FAM174B, LPP, CX3CL1, ABL1, DHRS3, SNAI1, HSPB8, PREB, C3orf62, ATP6V1H, TNR, F2RL1, COBL, KCNN2, MLC1, KLF1, TAL1, ITGA8, TPD52L1, SLC4A3, KLK2, UBE4B, RARA, KCNJ1, CCR7, ANO2, JMJD7, WWP2, PHF7, BCL2L2, RAPGEF2, TMEM106C, SOS1, CALM1, SLN, CREM, ASPSCR1, SOX5, EPHA3, CLDN14, LRRC1, ADARB2, CEACAM1, TOX, BRF1, PDE10A, TMT1A, RPL10L, GPR4, CFTR, CDC42EP2, TRIM26, TBX5, TNFSF11, CDH5, MINK1, DLEC1, RASL11B, CLCN3, SMYD3, PAWR, SUN1, MBNL1, CASS4, NCOA1, SYNM, HERC2, ARHGEF10L, MYLK, ECE1, KAZN, PDCD5, MYH10, NALF1, INSIG1, MKRN1, ACACB, TNS1, PLCL2, SYDE1, TK2, REEP1, ELAPOR1, DLG1, AHNAK, TEX2, SCRG1, ZBTB16, FAM168B, FBN2, ALDH3A1, HMGN1, CYB561, TRAPPC3, FOXN3, SMARCA2, CSRP1, NPR2, BIN1, ICA1, MYO1B, RUNX1T1, WNT6, CD164, GABBR1, ANKRD11, TNXB, GAP43, SETBP1, RHEB, TRMT5, DEDD, FOXC1, ZBTB40, CDKN1C, TSPAN5, SPATS2L, MEF2A, STC1, NADK, DENND2A, SLC8A1, GLIPR1, CLIC4, ARHGEF4, CA1, ISL1

Column: Table2.xlsx-S2e-Overlapping_genes_between_AS_related_DMPs_and_IS_related_DEGs
Genes (163): HAPLN1, MPPED2, KLHDC4, PDZRN3, CASKIN2, DDI1, NRXN2, DHX35, MN1, AKIP1, NT5DC3, EYA4, ANGPTL2, FOXK1, MAT2B, SPRING1, ABCA4, FNDC4, MNT, B3GNT7, EPS8L3, TPO, POLRMT, SOX5, SYNE2, NT5C1B-RDH14, ACKR3, HIVEP2, SDR9C7, CALM2, CNOT2, SMIM29, STK39, CCL5, BEGAIN, CPLX2, LDLRAD4, RCOR2, GATA6, RAB4A, CAAP1, CFAP92, HLCS, DDX10, SALL3, CYB561, KANK1, MIS18BP1, FBN1, PRDM11, RBFOX1, PRKCE, TAS2R42, SHISA4, TAC4, OR52I2, FOXP1, NTF3, RNF39, PDE7A, CHRNA4, KLHL29, PTGIS, RCAN1, RCCD1, DLC1, MON1A, SLITRK3, TENT5B, UGT8, BCL3, PDZD2, BCAR3, SLC46A3, NXPH3, LYPD1, PDE4DIP, GARNL3, OLFML2B, PAFAH2, SV2C, TSBP1, CNEP1R1, GPBP1, ANO4, PRMT8, PDGFC, IGF2BP1, DYSF, FLRT1, ZFHX4, RFX8, KLF4, NKD1, NOX4, LSMEM1, N4BP1, RFLNA, STK25, FSCN1, TDRD15, RSPO3, ATP6V0A4, TRAM1L1, GHDC, CREB3L1, MINAR1, KCNK10, ZSCAN12, KLF15, MTURN, TMEM254, RNF34, DOCK7, CDRT15L2, FSCN3, GNAS, CYTH2, NRXN3, RAPGEF4, GALNT16, BCDIN3D, TMC3, BCL11B, SPHK2, FBXW2, TET3, LIAT1, GLCE, REPIN1, CARMIL2, NGEF, NT5C2, PPP1R15B, MYLK, LDB1, WHR1, RTN4, BHLHE41, CRISPLD1, ADCY10, PLD4, SMARCA2, GDF10, GSG1, BIN1, SLC39A10, ACOT2, CDH5, FAHD2A, RCVRN, G2E3, POM121L12, PSAPL1, ADGRL1, FOXS1, TRIM62, CACNA2D4, EDEM3, KLF5, PEX10, SLIT2, SRSF7

Column: Table3.xlsx-Upregulated_genes-List_of_upregulated_unique_protein-coding_genes_disease_group_vs_control_group
Genes (496): CPLX2, WNT2, FUT2, ADARB2, BICRA, SH2D4A, GPR25, GYPA, SLN, MYO16, TSEN2, FANCE, ZPR1, CRABP2, H2BC15, DRD3, MORC1, FKBP8, TBCD, NTN3, EGR4, EHMT1, SSX2, DENND2A, TBX5, HOXD13, AQP8, CXCL5, DUSP9, HAUS7, PFDN4, NTRK2, IFT122, CDKN2C, TSPAN9, GFRA2, CGREF1, CXCR1, CARD10, GYPB, C5AR2, UPK1A, SYDE1, SYNGR1, MS4A2, TRIM24, ELMO3, ETV2, WRAP73, KAZALD1, DLEC1, ADAM18, NR2F6, TIMM44, FUT6, F2RL1, IGSF1, CLEC11A, HIP1R, LIMK2, KCNJ2, ARHGEF15, DCAF11, CFHR4, CCDC28B, KLF1, SIX3, ARHGEF4, BRF1, PEX5, ARC, PPCDC, ADGRL1, GRIK5, KRT81, GABRA5, SHROOM2, N4BP2L1, GRK2, SHISAL1, DHX34, ALPL, CST2, ATP8A1, NOC2L, SPIB, MAPK4, CPN2, KLHDC8A, ELAPOR1, TCL1A, SCARF1, ECE1, PPIL2, CASP10, RAB27B, MAST2, KLK1, TFF2, GP1BB, SRGAP3, TRIM66, PACC1, FGA, GLB1L2, KCNJ4, CFP, NKX3-2, SH2D1A, XRCC4, UNC5B, VIP, MIER2, SNTB2, ZXDA, RGSL1, ARHGAP28, SLC9A5, PLCL2, STXBP6, LY6E, HDC, ABCB8, PI3, PKP1, RYK, SLC6A2, KSR1, FPR1, TBXA2R, OR2H2, CASP7, TRIB3, ACTL6B, DGCR8, FGD1, INSIG1, TRPM8, NDUFA7, PPP1R7, SULT1B1, SIGLEC8, ZBED1, NOS1, BARX1, COBL, PDCD5, SLC13A1, SCAMP3, CRYBB3, KITLG, ABHD17A, PKP4, KIAA0513, OLIG2, ALDH3A1, LCK, GRK6, DOP1B, CD24, EHD1, TUBAL3, DIO2, CFTR, AFF2, MALT1, OLFM1, PTK2B, SEMA3F, KCNJ1, HTR3B, HLA-DOA, MTAP, DYNC2H1, DGAT1, DNAJC28, FANCA, IQCH, ANKMY1, HYDIN, GPC1, CALCR, LILRA1, LCT, ZKSCAN5, UNKL, UNC93A, GJB3, KCNN2, CXCL1, NR5A2, SEMA3A, NECAB2, TNFSF11, NEFL, PROC, BIN1, CDC42EP2, PDE10A, EPOR, NALF1, EPS8L1, DNMT3L, TPPP3, FBN2, LRRC36, MLC1, KNL1, MSMB, ADGB, ELOB, ULK1, IGF2BP3, HYAL3, DRD5, SLC8A1, ACOT8, CRLF1, IL27RA, CHRNA3, RGS9, TBR1, MMP23B, SERPINA5, ISG20, CDKN2D, CRABP1, TK2, IMPG2, ABHD5, CREM, TESK2, PTPRR, SNAI1, GRIN1, DNAI4, SLC4A3, TRPC4, COLEC10, MAP1A, HOXA10, GATA2, ACSM3, CASS4, CDKN1C, MTOR, TUBB2B, FAM124B, TNFSF10, CD177, ASTN1, PHF7, RNF126, CDA, SOX1, DOCK6, GAP43, ZNF510, PRND, SOX3, SLC27A5, INF2, NME5, KLRD1, ZNF493, AHSP, ASPSCR1, RPL10L, CREB3L1, KIAA0586, HLA-DQB1, PLEKHA4, SIRT2, TSPAN5, BTNL3, FAM131B, DAPK2, SCUBE2, TBC1D30, INTS5, OTULINL, CX3CL1, TSC2, EPS15L1, FLT3, STATH, SDF4, AKR7A3, SUN1, CCNJL, TRAPPC9, KAZN, AGMAT, TOX, PADI4, CA1, PAK4, IQSEC3, MYO1B, RNASE3, CNOT4, OPRM1, ZNF500, FOXA2, FLAD1, KIR2DL4, FJX1, EMC10, EMX1, KDSR, HTR4, ABCA4, SIRPB1, SLC12A5, SIDT1, RNASEH2B, LMTK1, JMJD7, NCR3, UBOX5, TRAF4, S100A12, ADORA2A, ENC1, KLK2, HBG1, ICA1, SELL, EDNRB, PTGS1, MR1, UAP1L1, GLB1L, SLC44A1, CD3E, NPAS2, SARDH, STK38, LPA, VAV3, FGF23, PML, ADTRP, REM1, ITPR2, TESPA1, FPR2, RAB15, MCM4, CAPN15, PNMA3, HEATR6, TKTL1, CDKL1, DACH1, HBD, FCN1, ANO2, CYP2R1, CLC, TEX13B, NLRP3, PRSS3, FAM174B, NOX1, TNR, IFNA14, AICDA, MAS1, RIPOR2, ADGRG1, PAMR1, SULT1E1, NUP188, RFXANK, COLEC11, TAL1, MEX3D, PEDS1, TNXB, IKBKE, LHPP, APOD, PLSCR2, GPR135, ZFP69B, CCDC68, CSNK1G2, NEUROG2, KRT19, MRPL28, BAX, SAMD9, INPP4A, LBP, PLCB1, PROP1, IL18RAP, SFRP5, NABP2, OLFML2A, ZNF551, AFDN, NADK, SIGLEC7, GGT5, OR11A1, TMT1A, ATP2B2, FANCG, MINK1, CEACAM1, WNT6, ABCA6, EPHB4, POU3F3, S100A3, ATP8A2, CEACAM21, AIRIM, PRAMEF1, COQ4, ADAMTS5, SHPK, TGFB1, IGF1R, SHC2, P2RY13, ISL1, EDRF1, ADAM7, DNAH17, XKR8, LRRC2, ACVRL1, PAQR3, TADA2A, MAGED4, RARA, MMP11, MMP25, SLC4A4, OSR2, CCR7, CERS4, CDH5, KDM6B, NPAP1, STC1, JUP, LAMA3, MOK, DAGLA, BGLAP, CFAP44, CCDC170, TRIM58, IL1R2, SUGP1, HTR7, CENPF, LARS1, GPR4, MYBPC1, CAMK2B, P2RY10, C16orf95, KLHL35, MOGS, GPR3, RRP7A, PHLDA3, TMC7, TMEM158, INCENP, ADAMTS2, ZMYM1, CYB561, FBXO11, TMPRSS3, FZD10, EPHA3, CALCB, TNFSF9, HSPB3, TH, NPY5R, PARVB, OSBPL7, PRORP, CLDN14, RGS7, MAPK11, NRG1, ZMYND8, HOXB7

Column: Table3.xlsx-Downregulated_genes-List_of_downregulated_unique_protein-coding_genes_disease_group_vs_control_group
Genes (457): DDR2, PHACTR1, ERLIN2, IGFBP7, PKM, NTRK3, ALDH18A1, DSE, TOR1B, YBX1, COL4A5, BCKDHB, ZBED4, DLG1, AOC3, FOXC1, MKRN1, RBBP7, POMZP3, AURKA, GMPR2, YWHAB, RAD51B, SLC25A4, WDR19, AKAP17A, TOR1AIP1, SOX5, PLD1, MYH10, TTC28, CNBP, LMO4, ABL1, RIOX1, GOLGA8N, GK, ARF6, HELZ, GLRX5, SPATS2L, FZD1, NFYA, CASP2, RMND5A, EHD4, HSF2, ERAP1, NCOA1, WASHC4, NFX1, MFAP4, NEMP1, ARPC4, C3orf62, CNOT4, C6orf62, ABCD3, ACTN4, CSTF3, CALCOCO1, IGF2R, TNS3, MCM3, ATXN2, CDK12, NR1D2, PDPK1, ITGB3, OLFML2B, PGAP2, WIPI2, GTF2F1, EIF5, TACO1, SLCO2A1, PDE3A, ALDH6A1, CALM1, TMEM106C, HNRNPR, API5, RCBTB1, TRIM26, PRPS1, MIEF1, OGT, SMN1, ANKRD10, CD164, NIPBL, GNAI1, SFPQ, DIP2C, AHCYL1, PSMD12, PPP1R12A, CSPG4, ANKS1A, ERBB4, SNCAIP, STK38L, MTHFD1, CSNK2A1, EZR, UGCG, NIBAN1, RNF13, KIRREL1, ZNF385D, GRIA2, TSC1, DHRS3, SHOX2, A2M, SLC35F5, RBM10, HSPB8, DLD, PIGG, ACOX2, FOXJ2, SFSWAP, TNFAIP8, ALDH9A1, RBM14-RBM4, RASL11B, SYNM, RAPGEF2, HPS5, ATXN7L3B, MTMR11, NPR2, SDHC, EFHD1, LYST, MLF2, BMPR1B, C1S, PDCD6, AHNAK, QKI, GPR161, SEC22A, SETBP1, TSR2, CREBZF, MALT1, ARHGEF5, FUBP1, HNRNPA2B1, ANKHD1, TYMS, VGLL4, ZBTB40, ADAM17, ARHGEF10L, HERC2, CLCN3, PNN, APLP2, CES2, SETD2, TMEM242, MLLT10, SLC39A9, COPS7A, TRMT5, INTS13, CYFIP1, HMGN2, MOB4, RFC3, E2F3, ASXL1, PREB, PPP1R12B, CLASP2, WDR1, PELO, KLF10, FEN1, LBH, ACTG2, MFGE8, IRGQ, PARL, ALDH1B1, PPCS, SVEP1, IQCJ-SCHIP1, BBS4, FZD6, GNL3L, BICRAL, ARIH1, PLAGL1, SUZ12, RBPMS, SNX1, GTF2I, NRAS, CMAS, DEDD, KLHDC4, RBBP4, CREB3, RPRD2, FLNA, PDS5B, KLHL9, ITGA8, ALKBH1, SLC25A36, PRP4K, LPIN1, ITSN1, ATP1B1, CD151, CUL3, TDRD3, ZDHHC17, STARD7, CHTOP, ZNF532, FAHD2A, NSUN6, SATB1, ACSS3, ENOSF1, NHP2, BCL2L2-PABPN1, ACIN1, CENPT, GCN1, CD46, HNRNPD, MYLK, VWA5A, ISG20L2, CD200, TMEM147, WIPF2, EMC3, PRDX3, SCAF11, MOB1A, SOS1, JAK2, DUSP3, TNS1, GSAP, MYNN, CCN2, DCUN1D1, BTN2A1, FUS, PRRX2, POM121, DDX5, FOXO3, SLC38A2, SLC7A6, SNRNP35, PBX1, CHN1, FOXN3, MCFD2, SCRG1, KRR1, SF3B1, ZNF384, PLN, ANKRD11, ACTA2, ATG5, IFIH1, FGFR1, SMARCA2, ACTC1, OGA, IGFBP2, NUCLEOLIN, RABGAP1, REEP1, ACACB, PRMT2, AKAP1, WSB1, CKMT2, GPATCH8, PPP4R3B, RUFY2, C10orf88, PINLYP, ARFGEF1, LPP, BBLN, SMYD3, TRIM33, ETF1, PDE8A, PRDM2, KMT2A, MED13L, C4A, UBE4B, ATR, KCNA5, RERGL, SS18, PRMT1, REPS1, TAF9B, GLIPR1, SPEN, HBP1, NPC1, NBN, ZBTB16, GNAL, SP1, SF3A1, RALY, CHORDC1, LRRC1, MEF2C, CTBS, HNRNPH1, MTMR3, WAPL, EIF4G2, WTAP, MYH11, TPD52L1, TPM1, LIMD1, GABBR1, MSTO1, IGFBP5, PROM1, DPF2, EIF3I, SNRPA1, MEF2A, CYB5R4, ZNF562, LMO3, PAWR, RBM25, RPL15, DNAJB5, PCDH7, ZNF484, GSS, FKBP3, CBX5, THRB, DAXX, ADCY6, RAD17, RHEB, MDC1, SDC4, AKAP13, TCEAL2, PDLIM5, PSRC1, CLU, SEMA4C, KIFBP, ARPP19, HMGN1, CELF1, UBAP1, NAA15, FHL5, CSRP1, DPT, FAM168B, PTGER3, NGLY1, DAZAP2, CRIPT, VPS52, UBTF, TGM2, SEMA3C, TEX2, RARRES2, ID4, SRSF5, CHURC1-FNTB, TMEM33, STAT3, NET1, TIA1, HNRNPH2, CTBP2, CLIC4, MBD4, MKRN2, SETX, TOP1, TMED9, ZMYND8, TBL2, SON, RBL2, PDHX, SEC23B, DCP2, AVL9, PER2, VCL, ATP6V1H, ZNF440, HDAC9, SUSD5, PTMA, MBNL1, INPP5B, NF2, DDX3X, ZCCHC10, RBM5, TRAPPC3, CRYBB2, NRP1, POLDIP2, MAFF, BCL2L2, GMFB, PIP5K1A, DUSP12, GGA2, WWP2, BMPR2, RUNX1T1, CRBN, VWA8, DDX17, ITGA9, TPP2, MAP3K8, PTPN11, UPF3A, SCUBE3, ALDH3A2, RAB40B, CDV3, ERBB2, CYB5R1, ZNF10, CPE, GTPBP4, PRKAR2A

Column: Table4.xlsx-Upregulated_genes-List_of_upregulated_unique_protein-coding_genes_disease_group_vs_control_group
Genes (599): MSX2, TMSB15B, GGH, ANGPTL2, ALX3, PRTN3, UCMA, SLC34A2, CACFD1, MAGEA9, DYSF, NXPH3, RCCD1, TMEM215, AGMAT, CNOT2, FBXO46, GPR83, ST14, ALKBH3, CPLX2, GALR1, SLC25A51, ADCY10, ZNF43, LOC647264, CST2, MAT2B, OR10J1, COX7C, ARGFX, SPRR2B, DOLPP1, SERBP1, GDF2, BCL7A, PTGIS, RPL37A, CREB3L1, TNFRSF9, KRTAP3-3, HTR1B, OR1E2, FGG, MN1, SERPINC1, KCNK10, SPZ1, OR10D3, PACS1, FGF8, CCL16, ANO4, STK39, ZC3HC1, DPH2, CRISPLD1, ERICH5, SALL3, FOXO3B, NHLH1, MPZ, OR4E2, LSMEM2, IL40, MYL7, PMVK, OVOL2, GPATCH2L, BCORL1, CFAP161, GNG14, HIC2, PICK1, PACSIN2, CRYBA2, ONECUT1, PPP1R3B, OR5AS1, MBOAT1, CIMAP2, C9orf152, SCG3, DGKK, EPHA7, HSD3B1, PPP2R5E, HRH1, C4orf51, OR4E1, FAM3C, FSCN3, RASSF3, THSD4, PDZRN3, SHISA4, OBP2B, ERCC6L2, ASNS, BCL3, UBD, CNOT12, MTPAP, TMEM114, OR8G5, NT5DC3, HABP4, CHUK, TMEM254, NPTN, HRK, ZBTB32, CST7, DEFB131B, BRINP3, BAAT, C5orf52, UBQLN2, SOD2, R3HDM4, PPIA, LSM8, NKX2-2, CAAP1, JMJD1C, CCDC120, NTF3, RSPO3, METTL26, NFKBIA, MARS2, OR4C12, GGTLC1, EPS8L3, SSUH2, ENPP6, FRMD3, ACKR3, DNAH10, DOK5, SPDYE2B, ARHGAP28, BCL11B, EGR3, LIN37, MISFA, CLEC17A, MID1, SLC39A10, LRRTM4, LYRM2, HBB, CASKIN2, KCNMA1, PROM1, VMA22, LMOD2, EMC2, OSM, RCAN1, TSBP1, ROPN1, MIS18BP1, SPRING1, HES1, ANKRD61, FERD3L, SH2D7, SLC35B4, ATPSCKMT, FAM184B, PRSS37, GIMAP4, NPY4R, CDH5, MASP2, FGF9, CLDN20, CHRNA4, G6PC2, PRPS1L1, PPP2R3B, TMEM221, MAP3K21, CP, ZNF784, DDX10, POU3F1, LIAT1, RIBC2, PDE5A, ABHD17B, REEP6, UBIAD1, GPM6B, OR4S2, PRAME, FOXN2, THBS1, SPACDR, CALM2, RFLNA, HMX1, MMP21, LRFN2, SEM1, CYP4A11, NPS, RIMBP3, LSMEM1, PPP1R15B, PNPLA8, SPHK2, OR52I2, CCNQ, PARP12, PSAPL1, TLR10, KBTBD7, NT5M, KRTAP24-1, ADGRF4, SYPL2, OR4F29, SYNE2, VPREB3, CDC34, CARMIL2, MNT, RAB4A, POLRMT, ZBTB24, METTL21C, PLD4, SPRED2, KLF15, STAG2, UBA1, ADRB3, ANKRD66, ADPGK, SRM, BMP2, SYP, CNTN5, TMEM191C, ABCA4, ROBO4, TRIB2, HLTF, VSX1, DMAC1, BDKRB1, LCE1F, PRB4, ZP4, TRIM62, OR6J1, FGF13, FOXL1, TRPC7, RAI14, CNTNAP3, CSAD, ZNF286A, IL9R, RAB40A, CD34, PCDH19, OR7C1, NEURL1B, LYPD1, CHL1, RFPL4B, SOX5, OR52I1, KCTD21, SPDYE1, PEX10, FGF1, RTL4, TET2, REPIN1, CCKBR, GDF10, LBP, NODAL, FLRT1, GALNT16, CFAP92, CDH11, SAMD1, CNTNAP4, KRT6A, CSF3, DNAJB9, SRSF11, TMPRSS6, WFDC8, SPATA46, RTL6, SLC18A3, SLC35F2, CTXND1, WHR1, MSL1, BIN1, DLX5, NKD1, KRTAP10-1, PHLDA3, SKIL, ERMP1, BRPF1, CWC27, COL18A1, SMN2, DNAJB5, FSCN1, KCNC2, SCN5A, PANK4, POM121L12, RXRG, AKR1C2, ACAT2, PCSK6, PSME4, IQCF6, SSX4B, TRIM41, OSBPL2, COG7, LHPP, GCNT4, ATG9B, SMIM32, HJURP, CDRT15L2, GTF3A, SLFNL1, KLF5, MUC3A, ANKRD54, KRTAP5-4, ATP6V0A4, CCAR1, MRPS11, DLC1, MAP4K2, CDH9, CLNK, RRP9, PCDH18, PRDM11, QDPR, EYA4, FABP3, DLX2, PRMT8, SNAPC2, TEX13C, FOXD4L5, FBXW4, KLF4, CALHM3, POMZP3, LRRC46, KRT17, DDR1, KLHDC4, DEFB131A, TPO, KRTAP9-9, PLAGL2, SLK, MAGEB16, NRG2, GRID2, TAS2R42, DDI1, LRRC32, MTURN, GNAS, GCM1, GSTT2B, CBLL2, UCP3, TEKT3, CREBRF, FBXL22, LDLRAD4, SMARCA2, SLC6A9, RTL9, ADORA2A, FOXP1, TACR1, WDR25, B3GNT7, FABP1, NOX4, GPRC5D, NOXRED1, ANKRD2, CIDEC, MON1A, LRRN1, ZNF574, KANK1, HLA-F, KRT34, INAVA, WEE2, HIVEP2, CLDN25, COMT, TRIM16, FOXF2, KCNJ4, G2E3, TENT5B, JOSD2, DNAJB8, SDR9C7, STRC, NRXN3, DEFB121, CBARP, P2RY6, MS4A15, HCAR3, MINAR1, PHF1, DBNDD1, UBXN7, NLE1, MYLK, GARNL3, DKK4, RESP18, GSG1, ITGB1BP2, ACOXL, SYT2, IGF2BP1, SV2C, CLN5, POLR3G, NPY, RAB21, PDILT, DSPP, TUBA4A, CALB2, SS18L1, SPRR2D, FOXS1, CHAC1, OR11H1, BEGAIN, STK25, DCST1, RAPGEF4, SEMA6C, GJC1, GNG11, EPHB3, MFAP2, GYS2, BCAR3, HAPLN1, ABCD3, MFGE8, KLHL14, SPRY3, TCAP, DDX3Y, ADGRL1, FAM3A, KRTAP9-2, TMC3, DTHD1, GPBP1, TBC1D20, SMIM29, LRRN4, LPIN1, KRTAP13-1, CNGB3, NRXN2, SEC14L3, CMC1, SBSPON, TEAD4, TMC1, PCDH1, GABRR2, PAFAH2, VN1R2, OR4F5, CDRT15, ZNF582, PITPNC1, OPRD1, UBE3A, FOXK1, REG3G, VAV2, MAN1C1, MINDY4B, FNDC4, DUXB, KCNIP2, DLL3, FXR1, TAPT1, FAM81A, JMJD6, LDB1, IL20RB, CACNG5, MGAT1, PRSS35, GPX5, TINAGL1, CENPVL3, CHIC2, ATIC, SLC25A47, TPP2, SMIM30, NBPF3, ARHGAP6, SBDS, ALDH1A2, GARIN5A, TET3, TP53AIP1, WDR11, TAC4, ARHGAP44, BCDIN3D, TRIM49D1, MYO6, TTC4, OTUD7B, FBN1, RCOR2, TFEC, RFX8, PRR9, GHDC, PTPN21, ZP3, RCVRN, ADI1, KLHL29, SMIM28, CNIH3, FOXI2, RNF34, SLITRK3, ATP1B3, PDZD2, MPPED2, KIAA1671, CCDC59, CCL5, NVL, NGEF, KNCN, ENTPD4, RTN4, WDR19, GATB, SULT6B1, SLC5A9, THAP1, OR52M1, CACNA2D4, SMN1, USP6, ART1, ADAM21, DDX31, FBXO11, BEND4, VPREB1, RNF39, SKA2, ZFHX4, DNAJC5B, CYTH2, BHLHE41, IL22RA1, APOLD1, NCAPH2, CYB561

Column: Table4.xlsx-Downregulated_genes-List_of_downregulated_unique_protein-coding_genes_disease_group_vs_control_group
Genes (140): ZSCAN12, TLR4, ARL17B, RBFOX1, SRSF7, AGL, SPIN2A, ACOT1, FASTKD3, ANAPC4, MINDY4, PPIP5K2, NT5C1B-RDH14, RASA2, ZNF136, YEATS4, C9orf72, DENND6A, PDPR, KRTAP5-11, TCTN2, RHNO1, KCNIP1, PSEN2, CACUL1, ARPIN, SNX14, ZNF224, SBSPON, LSM6, BMF, SPINT2, ETFDH, ADAM2, ZSWIM7, MCM3AP, MTMR9, ARLN, KLHL9, ANKRD49, ZNF511, EOGT, HLCS, ZNF20, FAHD2A, C20orf96, ZXDA, MTR, EDEM3, ZNF233, SLC46A3, LRRK2, AASDH, ZNF107, AKIP1, FBXW2, IMMP1L, ING5, ZNF449, ERI2, ATP5MC3, SMARCAD1, PKM, ALG10, MIS18BP1, NT5C2, BLTP3A, CNEP1R1, TDRD15, SLIT2, ZBTB3, PTTG2, ELAVL2, DACH1, LRIF1, MAPK14, CTTNBP2NL, OSTF1, DDI2, TRAM1L1, PDGFC, IQCB1, GSTT1, CLDN20, BRCC3, PDE4DIP, GLCE, NSUN6, TTC13, HGSNAT, ACTN1, ZNF225, NUDT12, PARP8, KRTAP27-1, CERS5, DELE1, SLK, E2F3, TTLL3, NIT2, SLC16A9, OR6S1, OLFML2B, SLC13A3, AGO4, KCTD20, BPHL, LRRC37A, NSUN3, DOCK7, HEATR3, JAK2, RPA4, MAB21L2, TRIM32, PHTF2, LUC7L2, XRN1, DHX35, AHSG, DSN1, UGT8, RNF20, TTC32, IREB2, CEP78, PABIR2, ZNF518A, FECH, ANKRA2, RAB40A, RBM45, WDR11, N4BP1, PLEKHA2, GATA6, PDE7A, PRKCE, ACOT2
